Source: Rummagene, which extracts columns of genes from supplementary tables. Genes are given as human symbols even where the study used another organism, and not in the table's order.

Genes (13): CASP9, CTSV, DMD, JAK2, JAK3, MSTN, PAX7, PPARGC1A, SMAD3, STAT3, STAT5A, TGFB1, TNF
Column: JCSM-10-1356.nxml--Biological_function
Caption: 6, and in expression of genes associated with muscle growth, apoptosis, and inflammation (Table **7**)  Skeletal muscle gene expression for genes associated with cancer cachexia in cancer patientsaAtrophyAutophagyA_23_P89410 [NM_003766]CTSL2ApoptosisCASP9A_24_P111342 [NM_001229]Muscle growthDMDA_24_P185854 [NM_004010]A_24_P34186 [NM_004010]A_32_P199796 [NM_004023]MSTNPAX7A_23_P500985 [NM_013945]PPARGC1ASMAD3TGFB1InflammationJAK2JAK3STAT3STAT5AA_24_P173088 [NM_003152]TNF

Genes (48): AKT1, APAF1, BAX, BCL2, BECN1, CASP3, CASP8, CASP9, CTSB, CTSC, CTSH, CTSL, CTSS, CTSV, FASLG, FBXO32, FOXO1, FOXO3, HIF1A, IFNG, IGF1, IGF1R, IL1A, IL1B, IL6, IL6R, JAK1, JAK2, JAK3, MAPK14, MSTN, MTOR, MYOD1, MYOG, NFKB1, PAX7, PDGFRA, PPARGC1A, SMAD2, SMAD3, STAT3, STAT5A, STAT5B, TGFB1, TNF, TNFSF12, TRIM63, UCP1
Column: JCSM-10-1356-s003.docx-0-Table_S3_Skeletal_muscle_gene_expression_for_genes_associated_with_cancer_cachexia_in_cancer_patients_1
Caption: explored in cancer‐muscle wasting are summarized in Table 7 (also see Supporting Information, Table **S3**)  Table S3. Skeletal muscle gene expression for genes associated with cancer cachexia in cancer patients  Click here for additional data file

Paper: PMC9536086
